Source: Rummagene, which extracts columns of genes from supplementary tables. Genes are given as human symbols even where the study used another organism, and not in the table's order.

Genes (154): ABL1 ABL2 ACVR1 AFF3 AKT1 AKT2 ALK AR ATF1 BCL11A BCL2 BCL3 BCL6 BCL9 BRAF BRD3 BRD4 CALR CCND1 CCND2 CCND3 CCNE1 CD74 CDK4 CDK6 CREB1 CREB3L2 CRLF2 CRTC1 CSF3R CTNNB1 CXCR4 DDIT3 DDR2 DDX5 DEK EGFR ELK4 ERBB2 ERBB3 ERG ETV1 ETV5 EWSR1 FGFR1 FGFR2 FGFR3 FGFR4 FLI1 FLT3 FLT4 FOXA1 FOXP1 FUBP1 GATA2 GNA11 HEY1 HGF HIF1A HIP1 HLF HMGA1 HMGA2 HNRNPA2B1 HOXA13 HOXC11 HRAS IDH1 IDH2 IKBKB IL6ST IL7R JAK2 JUN KAT6A KDM5A KDR KIT KMT2A KRAS LCK LMO2 MAFB MALT1 MAML2 MAP2K1 MAP2K2 MAPK1 MDM2 MDM4 MET MITF MPL MSI2 MTOR MYB MYC MYCN MYD88 NCOA2 NFATC2 NPM1 NR4A3 NRAS NSD2 NSD3 NT5C2 NTRK2 NTRK3 NUP98 PAX3 PBX1 PDGFB PDGFRA PDGFRB PIK3CA PIM1 PLAG1 PLCG1 POU5F1 PPM1D PRDM16 PSIP1 PTPN11 RAC1 RAF1 REL RET ROS1 RSPO3 SALL4 SET SETBP1 SF3B1 SIX1 SMO SND1 SOX2 SRC SRSF2 SRSF3 STAT3 STAT6 STIL SYK TAL1 TFE3 TFEB TLX3 TRIM27 UBR5 USP8 WWTR1 XPO1
Column: crc-25-0030_table_s7_suppst7.txt--Unnamed_1

Genes (25): ALK AR BCL2 BRAF CCND1 CDK4 CXCR4 EGFR ERBB2 FGFR1 FLI1 FLT3 JAK2 JUN KIT MDM2 MET MTOR MYC MYCN NRAS RET ROS1 SRC STAT3
Column: crc-25-0030_table_s8_suppst8.pdf-0-Gene

Paper: PMC12036822
